Paper: PMC4007550
Source: Rummagene, which extracts columns of genes from supplementary tables. Genes are given as human symbols even where the study used another organism, and not in the table's order.

Column: supp_evu059_Supplementary_Tables.xlsx-tableS2-Supplementary_Table_S2_Mutation_models_inferred_for_the_different_partitions; supp_evu059_Supplementary_Tables.xlsx-tableS3-Supplementary_Table_S3_Sites_affected_by_positive_selection_according_to_7_different_methods
Caption: Supplementary Data
Genes (13): MT-ND4L, MT-ATP8, MT-ND5, MT-ND6, MT-ND3, MT-ND1, MT-ND2, MT-CO3, MT-CYB, MT-ATP6, MT-ND4, MT-CO2, MT-CO1

Column: supp_evu059_Supplementary_Tables.xlsx-tableS7-Unnamed_1
Caption: Supplementary Data
Genes (9): MT-CYB, MT-ND3, MT-ND4, MT-ND1, MT-ATP8, MT-ND4L, MT-ATP6, MT-ND2, MT-ND5
